Paper: PMC4010432
Source: Rummagene, which extracts columns of genes from supplementary tables. Genes are given as human symbols even where the study used another organism, and not in the table's order.

Column: pone.0096114.s009.xlsx-Sheet1-GENE
Caption: TALENs were designed using TALE-NT (https://boglab.plp.iastate.edu/node/add/talen) or using previously described and validated target sites (**Table S1**)  TALEN RVD Content and spacer length. (XLSX)  Click here for additional data file
Genes (9): MYC, CCND1, KRAS, CCR5, HPRT1, PTEN, NF2, TP53, FOXR2
